Paper: PMC3460789
Source: Rummagene, which extracts columns of genes from supplementary tables. Genes are given as human symbols even where the study used another organism, and not in the table's order.

Column: 1471-2164-13-495-S3.xls-Human_Mouse_Homo-symbol
Caption: To mine putative E**3**  Additional file 3 E3 homologues in the mouse and human  Click here for file
Genes (333): AMFR, ANKIB1, AREL1, ARIH1, ARIH2, ARK2C, BARD1, BAZ1B, BIRC2, BIRC3, BIRC7, BMI1, BRAP, BRCA1, CBL, CBLB, CBLC, CBLL1, CGRRF1, CHFR, CNOT4, COP1, CTCF, DPF2, DTX1, DTX2, DTX3, DTX3L, DTX4, DZIP3, EGR1, EGR3, EGR4, EHMT1, G2E3, GRIP1, GZF1, HACE1, HECTD1, HECTD2, HECTD3, HECTD4, HECW1, HECW2, HERC1, HERC2, HERC3, HERC4, HERC6, HLTF, HUWE1, IFT172, ING1, ING2, ING4, ING5, IRF2BP1, IRF2BP2, IRF2BPL, ITCH, KCNMA1, KCP, KDM5C, KDM5D, KLF13, KLF9, KMT2C, LNX2, LONRF1, LONRF2, LONRF3, LRSAM1, LTN1, MAP3K1, MARCHF1, MARCHF2, MARCHF3, MARCHF4, MARCHF5, MARCHF6, MARCHF7, MARCHF9, MDM2, MEX3A, MEX3B, MEX3C, MEX3D, MGRN1, MIB1, MIB2, MID1, MID2, MKRN1, MKRN2, MKRN3, MNAT1, MSL2, MTF2, MUL1, MYCBP2, MYLIP, MYNN, NEDD4, NEDD4L, NEURL1, NEURL1B, NFX1, NFXL1, NHLRC1, NOSIP, NSMCE1, NSMCE2, OBI1, PCGF1, PCGF2, PCGF3, PCGF5, PCGF6, PDZRN3, PDZRN4, PEX10, PEX2, PHF21B, PHF7, PHRF1, PJA1, PJA2, PML, PRDM4, PRDM5, PRPF19, RAD18, RAG1, RAPSN, RBCK1, RBX1, RC3H1, RC3H2, RCHY1, REST, RFFL, RFWD3, RING1, RLF, RLIM, RNF10, RNF103, RNF11, RNF111, RNF112, RNF113A, RNF114, RNF115, RNF121, RNF122, RNF123, RNF126, RNF128, RNF130, RNF133, RNF135, RNF138, RNF139, RNF14, RNF141, RNF144A, RNF144B, RNF145, RNF146, RNF148, RNF149, RNF150, RNF151, RNF152, RNF166, RNF167, RNF168, RNF17, RNF170, RNF180, RNF181, RNF182, RNF183, RNF185, RNF186, RNF187, RNF19A, RNF19B, RNF2, RNF20, RNF207, RNF208, RNF214, RNF215, RNF217, RNF220, RNF222, RNF224, RNF24, RNF25, RNF26, RNF31, RNF32, RNF34, RNF38, RNF4, RNF40, RNF41, RNF43, RNF44, RNF5, RNF6, RNF7, RNFT1, RNFT2, RREB1, RSPRY1, SCAF11, SH3GL2, SH3RF1, SH3RF2, SH3RF3, SHPRH, SMURF1, SMURF2, STUB1, SYVN1, TOPORS, TRAF2, TRAF3, TRAF4, TRAF5, TRAF6, TRAF7, TRAIP, TRIM10, TRIM11, TRIM13, TRIM15, TRIM17, TRIM2, TRIM21, TRIM23, TRIM24, TRIM25, TRIM26, TRIM27, TRIM28, TRIM3, TRIM31, TRIM32, TRIM33, TRIM35, TRIM36, TRIM37, TRIM38, TRIM39, TRIM40, TRIM41, TRIM42, TRIM45, TRIM46, TRIM5, TRIM50, TRIM54, TRIM55, TRIM56, TRIM58, TRIM59, TRIM6, TRIM60, TRIM62, TRIM63, TRIM67, TRIM68, TRIM69, TRIM71, TRIM72, TRIM8, TRIM9, TRIML1, TRIP12, TTC3, UBE3A, UBE3B, UBE3C, UBE4A, UBE4B, UBOX5, UBR3, UBR5, UHRF1, UHRF2, VEZF1, VPS11, VPS8, WDR24, WDR59, WDSUB1, WWP1, WWP2, XIAP, ZBTB11, ZBTB24, ZBTB40, ZEB2, ZFP64, ZNF142, ZNF202, ZNF236, ZNF287, ZNF319, ZNF358, ZNF407, ZNF423, ZNF462, ZNF467, ZNF521, ZNF536, ZNF574, ZNF598, ZNF628, ZNF629, ZNF672, ZNF768, ZNF775, ZNF777, ZNF786, ZNF841, ZNRF1, ZNRF3, ZNRF4, ZSWIM2

Column: 1471-2164-13-495.nxml--Mouse
Caption: human genomes, we first compiled all protein-coding genes from several microarray datasets (GSE96, GSE97, GSE**1**)  E3s conserved in the yeast, the mouse and the humanSymbolUBE4BMNAT1RNF10RAD18BRAPPEX10NEDD4L
Genes (7): BRAP, MNAT1, NEDD4L, PEX10, RAD18, RNF10, UBE4B
